Paper: PMC9004782
Gene lists read by software from the paper's tables and supplementary files (Rummagene). Names were converted to human gene symbols, whatever the organism studied; row order is not kept.

Column: pbio.3001590.s001.xlsx-Figure_2B-Unnamed_1
Caption: dataset files that underlie the summary data displayed in the figures are available in **S1 Data**  Excel spreadsheet containing individual numerical source data and statistical analyses that underlie the summary data displayed in Figs 1D, 2B, 2D, 2E, 2F, 2H, 3E, 4D, 4F, 5C, 5D, 5E, 5F and 5G and S1B, S1D, S1E, S1F, S1H, S2C, S2D and S2E Figs.(XLSX)  Click here for additional data file
Genes (710): AAK1 ABCB7 ABCB8 ABCD2 ABCD3 ABCE1 ABR ACAA1 ACADL ACADM ACAT1 ACLY ACOT7 ACOT9 ACSF2 ACSL1 ACSL3 ACSL6 ACTB ACTN1 ACTN4 ACYP2 ADCK1 ADD1 ADD2 ADH5 AGAP1 AGAP2 AGAP3 AGFG1 AGK AHCY AHSA1 AIFM1 AIFM3 AKAP5 ALCAM ALDH18A1 ALDH2 ALDH5A1 ALDOA ALDOC AMER2 AMPD2 AMPH ANK2 ANK3 ANXA5 ANXA6 AP1B1 AP1G1 AP1M1 AP2A1 AP2A2 AP2B1 AP2M1 AP2S1 AP3B2 AP3D1 AP3M2 APOBEC3H AQP4 ARF5 ARL15 ARL8A ARL8B ARPC2 ARPC3 ARPC4 ASAH1 ASAP1 ASTN1 ATCAY ATG7 ATOX1 ATP5F1E ATP5ME ATP5MG ATP5MK ATP5PD ATP5PO ATP6V0A1 ATP6V1D ATP6V1F AVL9 BAG6 BASP1 BCAS1 BCAS3 BCR BDH1 BIN1 BLMH BPHL BPNT1 BRSK1 BRSK2 BSN C1QBP CADM1 CADM2 CADM3 CADM4 CALB1 CALB2 CALR CAMKV CAND1 CAP1 CAP2 CAPS2 CAPZB CBR1 CCNY CCT6A CD47 CD81 CDC42 CDC42BPB CDC42EP4 CDIPT CDK5 CDS2 CHCHD4 CISD1 CKAP4 CKAP5 CLIP2 CMC1 CNDP2 CNNM1 CNR1 CNTN1 CNTN2 COQ9 CORO7 COTL1 COX5A COX5B COX6C CPLX1 CPLX2 CPNE1 CPNE2 CPNE5 CPNE6 CPT1A CRIP2 CRKL CRYM CSDE1 CSE1L CSNK2B CSRP1 CTBP1 CUL2 CUL3 CUL5 CYB5B CYCS CYLD DAAM1 DAAM2 DBNL DCLK1 DCTN1 DCTN2 DCTN4 DDAH1 DDB1 DDX1 DECR1 DGKB DGKG DHRS1 DHRS4 DIP2B DLD DLG1 DLG2 DLG3 DLG4 DMXL2 DNM1L DNPEP DOCK3 DOCK9 DPP10 DPP6 ECI1 EEA1 EEF1A1 EEF2 EFHD2 EFR3A EFR3B EHD3 ENAH ENPP6 EPDR1 EPHA4 EPN1 EPN2 ERC2 ERP29 ETFA ETFB EXOC1 EXOC2 EXOC8 EXOG FABP5 FARP1 FAS FBXO41 FHL1 FKBP8 FLOT1 FLOT2 FMN2 FSCN1 FSD1 FUS FXYD1 FXYD6 FYN G6PD GAA GAK GANAB GAS7 GATD3 GBA2 GDAP1 GFM1 GGT7 GIT1 GLDC GMFB GNA11 GNA13 GNAI1 GNAI2 GNAI3 GNAL GNAO1 GNAQ GNAS GNAZ GNL1 GPD1L GPD2 GPHN GPM6A GPM6B GPRIN3 GPSM1 GRIA1 GRIA2 GRIA3 GRIA4 GRIK4 GRIK5 GRIN1 GRK6 GRM1 GRM2 GRM3 GRM5 GSK3B GSTM1 GSTM5 GSTP1 GSX1 HACD3 HADHA HADHB HAGH HCN1 HCN2 HDHD2 HEXB HGS HIBCH HINT1 HINT2 HK1 HNRNPK HNRNPU HPCA HSD17B10 HSPA5 HSPA9 HYOU1 ICAM5 IDH3A IGSF8 ILDR2 IMPA1 IPO5 IPO7 ITM2B ITM2C ITPKA ITPR1 ITSN1 IVD KALRN KCNA1 KCNC3 KCND2 KCND3 KCNJ4 KCNQ2 KIAA1217 KIF1A KIF2A KIF5B KIF5C KIFAP3 KLC1 KLC2 KPNB1 KTN1 L1CAM LACTB LASP1 LAT2 LDHA LDHB LETM1 LGI1 LGI2 LGI3 LIN7A LIN7C LRP1 LRRC7 LRTM2 LSAMP LXN MADD MAG MAGI1 MAGI2 MAP1A MAP1B MAP4 MAP6 MAPK8IP3 MAPT MARK3 MAT2B MBP MCCC1 MCCC2 MCU MFN2 MGLL MGST3 MICU1 MICU3 MIF MINK1 MLEC MOBP MOG MON2 MPC2 MPI MPP2 MPP3 MT-CO2 MTCH1 MTCH2 MTCL3 MTDH MTUS2 MTX1 MYH10 MYH9 MYL6 MYO1D MYO5A MYO6 NBEA NCALD NCAM1 NCAM2 NCAN NCDN NCEH1 NCOA7 NDRG1 NDRG2 NEBL NEDD4 NEFL NEFM NEGR1 NF1 NFASC NFS1 NLGN1 NLGN2 NLGN3 NLGN4X NME1 NME2 NPTN NPTX1 NPTXR NRCAM NSF NTM NTRK2 NUMBL OAT OCRL OGA OGT OLFM1 OMG OPA1 OSBP OTUB1 OXR1 OXSM P4HB PABPC1 PACS1 PADI2 PAFAH1B1 PAK1 PALM PALM2AKAP2 PARK7 PCBP1 PCCA PCCB PCLO PDE2A PDIA3 PDIA4 PDIA6 PDK1 PDK2 PDK3 PDP1 PDPR PDXK PEBP1 PEPD PGAM1 PGK1 PGM1 PGP PHB1 PHB2 PHF24 PHGDH PHPT1 PI4KA PKP4 PLCB1 PLCG1 PLCL1 PLCL2 PLD2 PLD3 PLEC PLPP3 PMPCB PNPT1 PPIA PPM1E PPM1H PPME1 PPP1CA PPP1R3A PPP5C PRDX1 PRDX2 PRDX3 PRDX4 PRDX5 PRDX6 PREP PREX1 PRG4 PRPS1 PRRT2 PRRT3 PSD3 PSMD1 PSMD2 PTCD3 PTGES2 PTK2 PTK2B PTPA PTPRA PTPRD PTPRF PTPRS PURA PURB PYCR2 PYGB PYGM QDPR RAB10 RAB12 RAB14 RAB1A RAB1B RAB21 RAB2A RAB2B RAB3A RAB3B RAB3C RAB5A RAB5B RAB5C RAB7A RABL6 RAC1 RALA RAN RAP2A RAP2B RBBP9 RFTN2 RGS20 RGS6 RGS7 RGS7BP RHOA RHOB RHOG RHOT1 RHOT2 RIMS1 RMDN3 ROBO2 ROCK2 ROGDI RPL14 RPN1 RPN2 RPS4X RPTOR RRAS2 RTCB RTN1 RTN3 RTN4 RUFY3 S1PR1 SAMM50 SBF1 SCAI SCN1A SCN2A SCN2B SCRN1 SCYL2 SDHA SDHB SEPTIN11 SEPTIN3 SEPTIN4 SEPTIN5 SEPTIN6 SEPTIN7 SEPTIN8 SEPTIN9 SFXN1 SFXN3 SFXN5 SGIP1 SGSM1 SIRPA SKP1 SLC1A4 SLC30A3 SLC32A1 SLK SMAP1 SMAP2 SNAP91 SND1 SNPH SNX1 SNX27 SORBS3 SPAG1 SPECC1 SPTBN1 SRR STAM STIM1 STIP1 STK24 STMN1 STRN STRN3 STRN4 STUM STX12 STX1A STX1B SV2A SV2B SVIP SYK SYN1 SYN2 SYN3 SYNC SYNJ1 SYNPO SYNPR SYT1 SYT17 SYT2 SYT3 SYT5 SYT7 TANC2 TFRC THEM4 THOP1 THY1 TIMM10 TIMM13 TKT TLN2 TMX1 TMX2 TMX3 TMX4 TOMM22 TPM3 TPP1 TPP2 TPPP TPRG1L TRAP1 TRIM2 TRIM3 TRIO TRPV2 TSC1 TSPAN2 TTC7B TTYH1 TUFM TWF1 TXNL1 TXNRD1 TXNRD2 TYRP1 UBA1 UBA5 UBA6 UBE2M UBE2O UCHL1 UCHL3 UQCC1 UQCC2 UQCR10 UQCRB UQCRC1 UQCRC2 UQCRQ USO1 USP9X VAMP1 VAMP2 VAMP7 VAT1 VAT1L VCAN VDAC1 VDAC2 VDAC3 VPS16 VPS29 VPS35 VPS45 VTA1 VWA8 WASF1 WASL WDR1 WDR37 WDR44 WDR47 WDR48 WDR7 WFS1 WIPF3 WIPI2 WNK2 XKR4 YKT6 ZYX

Column: pbio.3001590.s001.xlsx-Figure_2B-Unnamed_5
Genes (133): ABR ACSF2 ACTN1 AIFM1 ALDH5A1 ANK3 AP2A1 AP2B1 AP2M1 ASAH1 ASTN1 ATP5F1E ATP5MK ATP5PO BRSK2 CADM2 CCNY CD47 CD81 CDC42BPB CHCHD4 CISD1 CKAP4 CNDP2 COTL1 CPNE1 CRIP2 DCLK1 DCTN1 DDB1 DIP2B DMXL2 DPP6 EPHA4 ERP29 FAS FBXO41 FHL1 GNA13 GNAI1 GNAI2 GNAO1 GNAQ GNAZ GPM6A GRIA1 GRIA2 HCN1 HEXB HK1 HNRNPU HSPA5 IMPA1 ITM2B ITM2C ITSN1 IVD KCND2 KIF5C KTN1 LDHB LETM1 LGI1 LGI2 LRRC7 MADD MAGI1 MPP2 MT-CO2 MYO6 NCALD NF1 NFASC NME1 NRCAM NSF NTM OAT OPA1 OXR1 PAFAH1B1 PALM2AKAP2 PCCA PDE2A PDIA4 PDPR PGM1 PI4KA PLCB1 PNPT1 PPP1R3A PRDX4 PRDX6 PRRT3 PTPRD PTPRS PYGB RAB1A RAB3B RAB7A RAN RAP2B RGS7BP RHOG RMDN3 RPN1 SCN1A SDHB SEPTIN8 SFXN1 SFXN3 SLC1A4 SND1 SORBS3 SYNJ1 SYNPR SYT2 SYT7 THY1 TIMM13 TPP1 TUFM UBA1 UBE2O VAMP1 VAMP7 VCAN VDAC2 VPS29 VPS35 VTA1 WFS1 XKR4

Column: pbio.3001590.s001.xlsx-Figure_2D-Unnamed_1
Genes (949): AACS AAK1 ABCB7 ABCB8 ABCD2 ABCD3 ABI1 ABI2 ABR ACACA ACAD8 ACAD9 ACADL ACADM ACADS ACAT1 ACBD6 ACLY ACOT7 ACOT9 ACOX1 ACSF2 ACSF3 ACSL1 ACSL3 ACSL6 ACTB ACTC1 ACTG1 ACTN1 ACTN2 ACTN4 ACYP1 ADCK1 ADCY5 ADCY9 ADD1 ADD2 ADH5 ADK ADPRH AGAP2 AGAP3 AGFG1 AGK AHCY AHSA1 AIFM1 AKAP5 AKR1C3 ALCAM ALDH18A1 ALDH2 ALDH5A1 ALDOA ALDOC ALG2 AMD1 AMPD2 AMPH ANK1 ANK2 ANK3 ANXA3 ANXA5 ANXA6 ANXA7 AP1B1 AP1G1 AP1M1 AP2A1 AP2A2 AP2B1 AP2M1 AP2S1 AP3B2 AP3D1 AP3M2 APEH APMAP APOBEC3H APOE APOO AQP4 ARF1 ARF5 ARF6 ARL3 ARL6 ARL6IP5 ARL8A ARL8B ARMC1 ARPC2 ARPC3 ARPC4 ARPC5 ARRB1 ASAH1 ASAP1 ASPA ASTN1 ATAD1 ATCAY ATOX1 ATP5F1E ATP5ME ATP5MG ATP5MK ATP5PD ATP5PO ATP6V0A1 ATP6V0C ATP6V1D ATP6V1F ATXN10 AVL9 BAG5 BAG6 BASP1 BCAP31 BCAS1 BCAS3 BCAT1 BDH1 BIN1 BLMH BOLA1 BPHL BPNT1 BRSK2 BSN BTAF1 C1QBP CAB39 CADM1 CADM2 CADM3 CADM4 CALB1 CALB2 CALR CALU CAMKV CAND1 CAP1 CAP2 CAPS2 CAPZB CBR1 CBR3 CBR4 CCN6 CCNY CCT6A CD47 CD81 CDC37 CDC42 CDC42BPB CDC42EP4 CDK14 CDK5 CDS2 CDV3 CHCHD4 CHP1 CISD1 CKAP5 CLCN3 CLIC4 CLIP2 CLPB CLPP CLYBL CMC1 CMPK2 CNDP2 CNTFR CNTN1 CNTN2 COA3 COASY COPS4 COPS5 COPS6 COPS7A COPS8 COQ3 COQ7 COQ9 COTL1 COX5A COX5B COX6C CPLX1 CPLX2 CPNE4 CPNE5 CPNE6 CPT1A CPT2 CRIP2 CRK CRKL CRYAB CRYM CSDE1 CSE1L CSN2 CSN3 CSNK2B CSPG5 CSRP1 CTBP1 CTSA CUL1 CUL2 CUL3 CUL5 CYB5A CYB5B CYCS DAAM1 DBNL DCLK1 DCTN1 DCTN2 DCTN3 DCTN4 DCUN1D1 DDAH1 DDAH2 DDB1 DDC DDOST DDX1 DDX6 DECR1 DGKB DHRS1 DHRS4 DIP2A DIP2B DLD DLG1 DLG2 DLG3 DLG4 DMAC2L DMXL2 DNM1L DNM2 DNPEP DOCK3 DPP10 DPP3 DPP6 DRG2 DTNA DUS3L ECH1 ECI1 ECI2 EEA1 EEF1A1 EEF1B2 EEF1D EEF1G EEF2 EFHD2 EFR3B EHD1 EHD3 EHD4 EIF3A ELMO2 ELOB ELOC EMC1 ENAH ENPP6 ENSA EPHA4 EPN1 ERC2 ERP29 ETFA ETFB ETHE1 EXOC1 EXOC2 EXOC3 EXOC4 EXOC5 EXOC7 EXOC8 EXOG FAAH FABP5 FABP7 FAF2 FAHD1 FARP1 FAS FASTKD4 FBXO2 FBXO41 FDPS FGF1 FIS1 FKBP2 FKBP4 FKBP8 FLOT1 FLOT2 FNTA FSCN1 FSD1 FXYD6 FYN G6PD GAA GAK GANAB GAS7 GATD3 GCDH GDAP1 GDE1 GDPD1 GFAP GFM1 GGT7 GHITM GIT1 GLDC GLOD4 GLRX3 GLRX5 GLTP GMFB GNA11 GNA13 GNAI1 GNAI2 GNAL GNAO1 GNAQ GNAS GNAZ GNL1 GPD1L GPD2 GPHN GPM6A GPM6B GPX1 GRB2 GRHPR GRIA1 GRIA2 GRIA3 GRIA4 GRIK2 GRIK4 GRIK5 GRIN1 GRM2 GRM3 GRM5 GSK3A GSK3B GSTA4 GSTK1 GSTM1 GSTM5 GSTO1 GSTP1 GSTZ1 GSX1 HACD3 HADHA HADHB HAGH HCCS HCN1 HCN2 HDHD2 HDHD3 HEBP1 HEXB HGS HIBCH HINT1 HINT2 HIP1R HK1 HMGCL HMOX2 HNRNPD HNRNPK HPCA HPRT1 HSD17B10 HSDL1 HSDL2 HSPA5 HSPA9 HTT HUWE1 HYOU1 ICAM5 IDH3A IDI1 IGSF8 ILDR2 IMPA1 IPO5 IPO7 IPO9 ISCA1 ISCA2 ISCU ITPA ITPKA ITPR1 ITSN1 IVD JAM3 KALRN KCNA1 KCNA6 KCNC3 KCND2 KIAA1217 KIF1A KIF2A KIF5B KIF5C KIFAP3 KLC1 KLC2 KPNB1 KTN1 KYAT3 L1CAM LACTB LAMP1 LAMP2 LASP1 LDHA LDHB LETM1 LGI1 LGI3 LIN7A LIN7B LIN7C LRP1 LRRC7 LSAMP LXN LY6H MACF1 MADD MAG MAGI2 MAP1A MAP1B MAP1S MAP4 MAP6 MAPK8IP3 MAPT MARK2 MAT2B MBP MCAT MCCC1 MCCC2 MCTS1 MCU MECR MFF MFN2 MGLL MGST3 MICOS13 MICU1 MICU3 MIF MINK1 MLC1 MLEC MOG MPC2 MPI MPP2 MPP3 MSRA MT-CO1 MT-CO2 MT-CYB MTARC2 MTCH1 MTCH2 MTCL3 MTMR1 MTMR2 MTOR MTPN MTX1 MTX2 MYH10 MYH14 MYH9 MYL6 MYO1D MYO5A MYO6 NACA NAGK NAMPT NBEA NCALD NCAM1 NCAM2 NCAN NCDN NCEH1 NCKAP1 NCS1 NDRG1 NDRG2 NDRG3 NDRG4 NEBL NEDD4 NEFL NEFM NEGR1 NEO1 NF1 NFASC NFS1 NFU1 NGEF NIT1 NIT2 NLGN3 NME1 NME2 NMT2 NOMO1 NPLOC4 NPTN NPTX1 NPTXR NRCAM NSF NTM NTRK2 NUDC NUDT3 NUTF2 OAT OGA OGT OLA1 OLFM1 OMG OMP OPA1 OSCP1 OTUB1 OXR1 OXSR1 P4HB PA2G4 PABPC1 PACS1 PACS2 PADI2 PAFAH1B1 PAK1 PALM PALM2AKAP2 PARK7 PCBP1 PCBP2 PCCA PCCB PCLO PCSK1 PDCD5 PDCD6 PDE1A PDE1B PDE2A PDIA3 PDIA4 PDIA6 PDK1 PDK2 PDK3 PDP1 PDPR PDXK PEA15 PEBP1 PEX5L PFDN5 PFDN6 PGAM1 PGAM5 PGK1 PGM1 PGM3 PGP PHB1 PHB2 PHF24 PHGDH PHPT1 PI4KA PIN1 PKP4 PLCB1 PLCG1 PLD3 PLEC PLPP3 PMM1 PMPCB PNPT1 PPIA PPIB PPID PPM1A PPM1H PPME1 PPP1CA PPP2R1A PPP5C PPT1 PPTC7 PRDX1 PRDX2 PRDX3 PRDX5 PRDX6 PREB PREP PREX1 PRG4 PRPS1 PRRT2 PRRT3 PSD3 PSMD1 PSMD2 PSMD3 PSMD4 PSMD5 PSMD6 PSMD8 PSMD9 PSME1 PTCD3 PTGES2 PTGR3 PTH2 PTK2 PTK2B PTPA PTPRA PTPRD PTPRS PURA PURB PYCR2 PYGB PYGM QDPR RAB10 RAB12 RAB14 RAB18 RAB1A RAB1B RAB21 RAB23 RAB2A RAB35 RAB3A RAB3B RAB3C RAB4B RAB5A RAB5B RAB5C RAB6A RAB6B RAB7A RAB8A RABL6 RAC1 RACK1 RALA RAN RAP2A RAP2B RBBP9 RCN2 RDH14 RFTN2 RGS11 RGS7 RHOA RHOB RHOG RHOT1 RHOT2 RIMS1 RMDN3 RO60 ROBO2 ROCK2 ROGDI RPL14 RPN1 RPN2 RRAS2 RTCB RTN1 RTN3 RTN4 RUFY3 RYR2 S100B S1PR1 SACM1L SAMM50 SAR1B SBF1 SCAI SCFD1 SCN1A SCN2A SCN2B SCN9A SCP2 SCRN1 SDHA SDHB SEPTIN11 SEPTIN3 SEPTIN4 SEPTIN5 SEPTIN6 SEPTIN7 SEPTIN8 SEPTIN9 SFXN1 SFXN3 SFXN5 SGIP1 SGSM1 SGTB SIRPA SKP1 SLC12A7 SLC1A4 SLC25A10 SLC30A3 SLC30A9 SLC32A1 SLC44A1 SLC44A2 SLIRP SLK SMAP2 SNAP91 SND1 SNPH SNX1 SNX12 SNX2 SNX27 SNX3 SNX30 SNX4 SNX5 SORBS3 SPAG1 SPCS2 SPECC1 SPG7 SPRY4 SPTBN1 SRC SRR SSBP1 STAM STIP1 STK24 STK39 STMN1 STRAP STRN STRN3 STRN4 STX12 STX1A STX1B STX7 SULT4A1 SV2A SV2B SVOP SYK SYN1 SYN2 SYN3 SYNC SYNE1 SYNJ1 SYNPO SYNPR SYT1 SYT12 SYT2 SYT3 SYT7 TACO1 TANC2 TDRKH TECR TFAM TFRC THEM4 THEM6 THOP1 THY1 TIMM10 TIMM13 TIMM29 TIMM44 TIMM50 TJP2 TKT TLN2 TMOD2 TMX2 TMX3 TMX4 TNPO3 TOM1 TOMM22 TOMM40 TOMM7 TPD52 TPD52L2 TPM1 TPM3 TPP1 TPP2 TPPP TPPP3 TPRG1L TPT1 TRAP1 TRIM2 TRIM3 TRIO TRPV2 TSFM TSN TSPAN2 TSR2 TTC19 TTC7B TTYH1 TTYH3 TUFM TWF1 TWF2 TXNL1 TXNRD1 TXNRD2 TYRP1 UBA1 UBA5 UBE2M UBE2N UBE2O UBR4 UBXN6 UCHL1 UCHL3 UPF1 UQCC1 UQCR10 UQCRB UQCRC1 UQCRC2 UQCRQ USO1 USP9X VAC14 VAMP1 VAMP2 VAPA VAPB VAT1 VAT1L VBP1 VCAM1 VCAN VDAC1 VDAC2 VDAC3 VPS16 VPS29 VPS35 VPS45 VPS50 VPS51 VPS53 VTA1 VWA8 WASF1 WASF3 WASL WBP2 WDFY3 WDR1 WDR37 WDR44 WDR47 WDR48 WDR7 WFS1 WIPI2 WNK2 XPO1 XPO7 YKT6

Column: pbio.3001590.s001.xlsx-Figure_2E-Unnamed_1; pbio.3001590.s001.xlsx-Figure_2F-Unnamed_1
Genes (624): AAK1 ABCB7 ABCB8 ABCD2 ABCD3 ABR ACADL ACADM ACAT1 ACLY ACOT7 ACOT9 ACSF2 ACSL1 ACSL3 ACSL6 ACTB ACTN1 ACTN4 ADCK1 ADD1 ADD2 ADH5 AGAP2 AGAP3 AGFG1 AGK AHCY AHSA1 AIFM1 AKAP5 ALCAM ALDH18A1 ALDH2 ALDH5A1 ALDOA ALDOC AMPD2 AMPH ANK2 ANK3 ANXA5 ANXA6 AP1B1 AP1G1 AP1M1 AP2A1 AP2A2 AP2B1 AP2M1 AP2S1 AP3B2 AP3D1 AP3M2 APOBEC3H AQP4 ARF5 ARL8A ARL8B ARPC2 ARPC3 ARPC4 ASAH1 ASAP1 ASTN1 ATCAY ATOX1 ATP5F1E ATP5ME ATP5MG ATP5MK ATP5PD ATP5PO ATP6V0A1 ATP6V1D ATP6V1F AVL9 BAG6 BASP1 BCAS1 BCAS3 BDH1 BIN1 BLMH BPHL BPNT1 BRSK2 BSN C1QBP CADM1 CADM2 CADM3 CADM4 CALB1 CALB2 CALR CAMKV CAND1 CAP1 CAP2 CAPS2 CAPZB CBR1 CCNY CCT6A CD47 CD81 CDC42 CDC42BPB CDC42EP4 CDK5 CDS2 CHCHD4 CISD1 CKAP5 CLIP2 CMC1 CNDP2 CNTN1 CNTN2 COQ9 COTL1 COX5A COX5B COX6C CPLX1 CPLX2 CPNE5 CPNE6 CPT1A CRIP2 CRKL CRYM CSDE1 CSE1L CSNK2B CSRP1 CTBP1 CUL2 CUL3 CUL5 CYB5B CYCS DAAM1 DBNL DCLK1 DCTN1 DCTN2 DCTN4 DDAH1 DDB1 DDX1 DECR1 DGKB DHRS1 DHRS4 DIP2B DLD DLG1 DLG2 DLG3 DLG4 DMXL2 DNM1L DNPEP DOCK3 DPP10 DPP6 ECI1 EEA1 EEF1A1 EEF2 EFHD2 EFR3B EHD3 ENAH ENPP6 EPHA4 EPN1 ERC2 ERP29 ETFA ETFB EXOC1 EXOC2 EXOC8 EXOG FABP5 FARP1 FAS FBXO41 FKBP8 FLOT1 FLOT2 FSCN1 FSD1 FXYD6 FYN G6PD GAA GAK GANAB GAS7 GATD3 GDAP1 GFM1 GGT7 GIT1 GLDC GMFB GNA11 GNA13 GNAI1 GNAI2 GNAL GNAO1 GNAQ GNAS GNAZ GNL1 GPD1L GPD2 GPHN GPM6A GPM6B GRIA1 GRIA2 GRIA3 GRIA4 GRIK4 GRIK5 GRIN1 GRM2 GRM3 GRM5 GSK3B GSTM1 GSTM5 GSTP1 GSX1 HACD3 HADHA HADHB HAGH HCN1 HCN2 HDHD2 HEXB HGS HIBCH HINT1 HINT2 HK1 HNRNPK HPCA HSD17B10 HSPA5 HSPA9 HYOU1 ICAM5 IDH3A IGSF8 ILDR2 IMPA1 IPO5 IPO7 ITPKA ITPR1 ITSN1 IVD KALRN KCNA1 KCNC3 KCND2 KIAA1217 KIF1A KIF2A KIF5B KIF5C KIFAP3 KLC1 KLC2 KPNB1 KTN1 L1CAM LACTB LASP1 LDHA LDHB LETM1 LGI1 LGI3 LIN7A LIN7C LRP1 LRRC7 LSAMP LXN MADD MAG MAGI2 MAP1A MAP1B MAP4 MAP6 MAPK8IP3 MAPT MAT2B MBP MCCC1 MCCC2 MCU MFN2 MGLL MGST3 MICU1 MICU3 MIF MINK1 MLEC MOG MPC2 MPI MPP2 MPP3 MT-CO2 MTCH1 MTCH2 MTCL3 MTX1 MYH10 MYH9 MYL6 MYO1D MYO5A MYO6 NBEA NCALD NCAM1 NCAM2 NCAN NCDN NCEH1 NDRG1 NDRG2 NEBL NEDD4 NEFL NEFM NEGR1 NF1 NFASC NFS1 NLGN3 NME1 NME2 NPTN NPTX1 NPTXR NRCAM NSF NTM NTRK2 OAT OGA OGT OLFM1 OMG OPA1 OTUB1 OXR1 P4HB PABPC1 PACS1 PADI2 PAFAH1B1 PAK1 PALM PALM2AKAP2 PARK7 PCBP1 PCCA PCCB PCLO PDE2A PDIA3 PDIA4 PDIA6 PDK1 PDK2 PDK3 PDP1 PDPR PDXK PEBP1 PGAM1 PGK1 PGM1 PGP PHB1 PHB2 PHF24 PHGDH PHPT1 PI4KA PKP4 PLCB1 PLCG1 PLD3 PLEC PLPP3 PMPCB PNPT1 PPIA PPM1H PPME1 PPP1CA PPP5C PRDX1 PRDX2 PRDX3 PRDX5 PRDX6 PREP PREX1 PRG4 PRPS1 PRRT2 PRRT3 PSD3 PSMD1 PSMD2 PTCD3 PTGES2 PTK2 PTK2B PTPA PTPRA PTPRD PTPRS PURA PURB PYCR2 PYGB PYGM QDPR RAB10 RAB12 RAB14 RAB1A RAB1B RAB21 RAB2A RAB3A RAB3B RAB3C RAB5A RAB5B RAB5C RAB7A RABL6 RAC1 RALA RAN RAP2A RAP2B RBBP9 RFTN2 RGS7 RHOA RHOB RHOG RHOT1 RHOT2 RIMS1 RMDN3 ROBO2 ROCK2 ROGDI RPL14 RPN1 RPN2 RRAS2 RTCB RTN1 RTN3 RTN4 RUFY3 S1PR1 SAMM50 SBF1 SCAI SCN1A SCN2A SCN2B SCRN1 SDHA SDHB SEPTIN11 SEPTIN3 SEPTIN4 SEPTIN5 SEPTIN6 SEPTIN7 SEPTIN8 SEPTIN9 SFXN1 SFXN3 SFXN5 SGIP1 SGSM1 SIRPA SKP1 SLC1A4 SLC30A3 SLC32A1 SLK SMAP2 SNAP91 SND1 SNPH SNX1 SNX27 SORBS3 SPAG1 SPECC1 SPTBN1 SRR STAM STIP1 STK24 STMN1 STRN STRN3 STRN4 STX12 STX1A STX1B SV2A SV2B SYK SYN1 SYN2 SYN3 SYNC SYNJ1 SYNPO SYNPR SYT1 SYT2 SYT3 SYT7 TANC2 TFRC THEM4 THOP1 THY1 TIMM10 TIMM13 TKT TLN2 TMX2 TMX3 TMX4 TOMM22 TPM3 TPP1 TPP2 TPPP TPRG1L TRAP1 TRIM2 TRIM3 TRIO TRPV2 TSPAN2 TTC7B TTYH1 TUFM TWF1 TXNL1 TXNRD1 TXNRD2 TYRP1 UBA1 UBA5 UBE2M UBE2O UCHL1 UCHL3 UQCC1 UQCR10 UQCRB UQCRC1 UQCRC2 UQCRQ USO1 USP9X VAMP1 VAMP2 VAT1 VAT1L VCAN VDAC1 VDAC2 VDAC3 VPS16 VPS29 VPS35 VPS45 VTA1 VWA8 WASF1 WASL WDR1 WDR37 WDR44 WDR47 WDR48 WDR7 WFS1 WIPI2 WNK2 YKT6
